Source: Rummagene, which extracts columns of genes from supplementary tables. Genes are given as human symbols even where the study used another organism, and not in the table's order.

Genes (9): CNTF CTF1 IL10 IL11 IL13 IL4 IL5 LIF OSM
Column: NP2016-7434191.nxml--Unnamed_0

Paper: PMC4737457
